Paper: PMC8981904
Gene lists read by software from the paper's tables and supplementary files (Rummagene). Names were converted to human gene symbols, whatever the organism studied; row order is not kept.

Column: ADVS-9-2105226-s001.xlsx-CheungM_ID_CPOS-200904-FH-4092-Unnamed_2; ADVS-9-2105226-s005.xlsx-CM_MS_Scramble_vs_DEPDC1B_KDs-Unnamed_2
Caption: Supplemental Table 2  Click here for additional data file
Genes (793): TNIK FAM3C VAT1 MYH14 TXN PRKDC SPARC VARS1 HSP90AA1 DPP9 APEX1 YWHAB PSMA6 MANBA RO60 NICOL1 RPS2 PCMT1 XYLT2 HSPA8 ACTG1 LARS1 VLDLR PRKCSH UBE2E3 RPL5 ITGA1 MYOF COL18A1 TGFBR2 PTPRS HSP90B1 ANK3 TAGLN2 A2M CFH NONO L1CAM GGH CDV3 LGALS1 NOTCH1 DSG1 HMGA1 RPLP1 MAN2B2 ARSA USP9X MAP4 TIE1 PRDX3 LGMN ARFGEF1 TIMP1 PPP1R14B CTSF PAFAH1B1 APP UAP1 TLN2 ALB LAMB2 IQGAP1 HSPB1 RNASET2 S100A6 CSF1 EIF4G1 LAMA4 VASN BTD FAT1 TFRC FKBP10 CHL1 RPL27A RPS8 PHGDH KRT17 ERP44 SDF4 PTPRK MMP1 PA2G4 CALD1 ALDH9A1 NAP1L1 CXCL8 CEMIP COL22A1 SPTAN1 PFAS PTPRM PTGFRN VPS13C AGT EEF1G H1-1 NSFL1C CSRP1 DAG1 CLIC1 LTBP2 HP VWA1 HSPA9 APRT CHGA VIM PTPRJ CCT3 KPRP PSMA2 DNASE2 SNRNP200 APOC3 CANT1 SULF2 CTSD CHST14 BOC PPIC AGL FUCA2 MEGF8 DCTN1 SERPINF1 MDH1 C16orf89 SRSF1 VGF GAA SMC3 ERAP1 KRT2 TPM3 NOTCH2 EFEMP2 COL12A1 MAN1B1 PFN1 CD109 CLSTN3 ENO1 GPC2 GALNT5 STAG2 LGI3 PRDX6 COL6A2 YWHAH CSE1L VCL PODXL2 PROCR EEF1B2 TRIM28 SEMA6D LAMA2 TTC17 PLEC ITGA5 SLC39A10 TPP1 ATOX1 SPTBN1 CTSB LGALS3 PLS3 FGFBP2 PTPRF SPESP1 FBN2 ANXA1 H1-5 COTL1 ITGA3 MAN2A1 ANKFY1 HPX COL5A2 FLT1 LAMA1 GBA1 CTHRC1 PLXNA1 DNAJC13 CAD FAM20C FXR1 GOLM1 ENPP2 SKIC2 CCT8 GPI XYLT1 SYNE2 CTSZ THBS2 CPQ SEC31A HNRNPM PLXNB3 EWSR1 DOCK10 FBLN2 APOE MRC2 ST3GAL6 SGTA APLP2 KHSRP ANGPTL4 CDON TPR ECM1 FLII SGCE ESD PCNA DDB1 PKD1 PKM ITIH6 AEBP1 SERPINA3 POSTN MAN2A2 EFNA5 HSPA5 B4GAT1 ADAM10 AKAP12 PLOD3 SEMA3E PLOD1 PTPRZ1 NTM MYO18A S100A1 RBBP4 PDIA6 YWHAQ GANAB COL4A1 CPNE3 SSC5D ICAM1 HTATSF1 CSTB TALDO1 TIMP2 FLRT3 DPYSL2 TGFBR3 MATN2 ACTR3 SPARCL1 SLC25A5 YWHAG CELSR2 NQO1 PTBP1 MSN CAP1 ACE SPON2 NPM3 RNH1 TNFRSF19 SLK HMCN1 FREM1 ADAM17 SORT1 CLTC NRP1 CHID1 UBE2O S100A11 DKK3 BKGD IGFBP2 CCT5 FARSA LRPPRC EEA1 SERPINE2 EPS15 CELSR1 SH3BGRL3 SF3B2 COL4A2 SNED1 DBI SKIC3 WDR81 ARID1A SCUBE2 EEF1D SACS FLNA RPS3A LRP2 RACK1 FCRLA LYST GSTP1 TPP2 AKAP9 DYNC1H1 HEATR5B NUMA1 ACLY KRT77 HEG1 XRCC1 EPHB6 RAD23B CAPZA2 CORO1C NRCAM P4HA1 PPT1 P4HB H1-3 SDC4 LRP4 HEXB SMC1A PLXND1 SEMA7A COPA TXNDC15 PLXNB1 GLB1 SFPQ EGF HSPA13 PSAT1 PDCD5 SRPX2 PSMA3 UGGT1 KIF13A ALDOA LSAMP ACACA THBS4 CALR OS9 MMP8 LRP6 HTRA1 PCDH1 CANX SEC14L1 CAPZB EIF4A2 NELL1 LIPA C1QBP POGZ MGP CCDC80 SPP1 DSTN TCP1 PTN QPCT KNTC1 PGM1 UBR4 ROCK1 RPLP2 TNFRSF14 S100A8 PAK2 LDLR SAFB HNRNPA1 CD320 AGRN QSOX1 PTGES3 NRDC CD44 FN1 FSCN1 PRCP PLAT HNRNPL LRP5 NPC2 H4C1 B3GNT2 RRBP1 AXL CELSR3 METRN RAB3GAP2 SPTA1 GDI2 PTPN23 CPD ILF3 BPNT1 B3GNT7 NUDT5 LAMA5 ITGA4 KRT14 ATP5F1B DNMT1 CFL1 SCUBE3 PHPT1 KRT16 LRRC4B EPB41L2 KRT9 CCT6A NES APOD PCDHGC3 GLG1 RPL29 S100B EIF5A MCAM ALDH1A3 CEP85 MIF EIF5B PPIA PLOD2 PRDX1 H1-2 U2AF2 SIL1 RAN PHB1 ACTB BCHE FUCA1 GDI1 CRIM1 CPS1 ANP32A GSN PLXNA4 ADAMTS1 GALNT7 FST NPTX1 RPL11 ISLR PRDX4 CACHD1 FLNB KRT5 FREM2 RMDN3 HNRNPD PSMB2 PLBD2 COL15A1 ITIH5 SEMA4B WARS1 MARCKS RPL7 RPL3 HEXA SUPT5H NAGLU ATRN ITGA9 FAH CSPG4 NID1 IAH1 RPS12 TF RAB11FIP3 CAPN2 NIBAN1 SUPT16H THBS3 ADGRG6 HNRNPH1 VCP GTF2F1 IPO9 STX7 DIP2C NGFR IRS2 MEGF10 FBLN1 LAMC1 PRPF8 FSTL1 CTTN PROS1 DOCK7 ERH RPS28 TXNDC17 OAF NUCB1 LAMB1 TENM3 GDF15 HLA-C PTX3 CCT2 PCDH7 DNAJB11 CST1 CDH19 PDS5B NEO1 NIT2 SART3 PMEL ANXA5 IGFBP3 ALDOC MMP2 H1-4 SEMA5A PRPF19 ARHGAP35 COL14A1 HNRNPA2B1 HSPG2 PDGFA FKBP4 SUPT6H SNTB1 PEBP1 SDC2 PLAUR AARS1 TOP1 JAG1 ADAMTS7 SNRPD1 VCAN RAD50 PDIA3 ACTN4 DST AHNAK PABPN1 PSME4 LOXL4 SORCS1 TP53BP1 EMILIN2 SCFD1 LCP1 B2M MACF1 LDHB HNRNPK RTN4RL1 PAICS PPIB FTH1 VAMP2 HDLBP UFM1 IGFBP7 QDPR DLD KIAA0319L ITM2B RNASE1 SDC3 RPL30 TGFB1 LRBA UCHL1 COL6A1 CBR1 DHX9 USP7 ARHGDIA SF3B3 NPM1 GOLGA4 MGAT5 YWHAE TUBGCP6 HYOU1 ICAM5 HUWE1 VDAC1 RPS23 LOXL3 MAPRE1 FASN BAZ2B MIA3 UTRN LGALS3BP LRP1 RPSA IGSF3 PAM ROCK2 KRT10 ITGA2 GAPDH HSPD1 ITGB1 IL1RAP TCN2 SELENBP1 TLN1 ROBO1 THBS1 BGN MELTF SPAG9 GNPTG FAU PSME1 NARS1 RPN2 YWHAZ TPI1 AZGP1 UBE2V1 CPSF1 KRT6C TCOF1 RPS24 CYTL1 SORD CTSA SORL1 LMAN2 SEMA3A KRT6A CGREF1 KTN1 EIF4A1 IPO7 CAVIN1 POLR1A SSRP1 SDCBP ACP5 ANP32B HCFC1 LPL GCN1 GNS KRT1 MGAM PSAP UBA1 SRPX DBN1 MYDGF PLXNB2 PRSS23 NPEPPS CTSL TMEM132A GART PSMA1 PTPRG CADM1 SEZ6L2 CLSTN1 LRRFIP1 POLR2A HEBP2 FBN1 CNBP DLL3 CALU MYH10 POLR2B NRP2 CAPN1 SDC1 GALNS COL5A3 SERPINH1 TKT DCN TNC PEPD PRNP TGM2 TPM4 GNL2 PTPA COCH CUTA MYL6 LMNA GALNT2 LTBP3 RARRES1 ALYREF EIF3A MAP1B SMC2 PGK1 F5 SRSF7 MINPP1 ACTN1 H3C15 GASK1B PKP1 PAFAH1B3 SMCHD1 CLUH MYH9 CLEC11A CARM1 ILF2 CST3 FH IGFBP4 COL6A3 PCDH9 ATIC MYO5A BMP1 GPC1 PCSK6 HNRNPU COL19A1 USP24 PDIA4 ATM PLTP ATP5F1D LAMP1 OLFML3 CCT7 IARS1 COL1A2 CLIC4 MDH2 PRDX2 PLCG1 HSPA4 BCAN STAU1 GPR37 MOXD1 ANGPTL2 CADM4 IGFBP6 CAND1 SUMF2 RPS7 LDHA SLC12A2 HLA-A NUCLEOLIN PGD IGF2R MAN2B1 PTMA HSP90AB1 ADRM1 PCBP1 SND1 PARK7 STK10 GLB1L LTBP4 CAV1 FMOD MFGE8 EEF2 EPRS1 DSP RPL9 NLGN1 ECH1 DIP2B DPP7

Column: ADVS-9-2105226-s002.xlsx-CheungM_ID_CPOS-200415-MCHC-232-Gene_names
Caption: Supplemental Table 4  Click here for additional data file
Genes (2328): HSD17B12 FABP5 SCRIB GPI VPS4A H1-2 ARCN1 PCK2 ERGIC1 LAMC1 AFG3L2 ENO2 COX20 DNAJC3 ENDOD1 URI1 HECTD3 UBE2J1 TMED10 MTPN MMP1 ACTL6A CLIC1 SLC25A6 MVP KRT6B HSPA9 IRGQ PRPF19 MAT2B FAU NAPA LETM1 ATP2C1 DDX50 SF1 OLA1 COPG1 PSMD11 MTNAP1 DFFA TBL2 TXNDC17 SNX2 NAB1 COG1 EIF2B1 ATOX1 CARS1 SLC25A12 ANAPC1 TCF25 DDX3Y GLRX3 DAD1 KIAA1549L ICAM1 CMTM6 TWNK HSP90AA1 EIF3M HARS1 NDUFB6 PALLD TFG SUPT16H CDC27 NOL6 AGO1 STK3 SERPINA3 ME2 SEC61G EXOSC8 SHMT1 SEC23IP EFR3B SF3B2 SCO1 PAF1 FARSA RPL18 NANS STAT1 MAP1S BABAM2 CIP2A ELOB PSMB4 EPHX1 CD81 NUFIP2 ETFA KDM1A NUP93 GLO1 KHDRBS3 PSMB6 DPP9 PRKACB LGALS1 TOM1L1 RPIA EIF2B3 DDX6 SART1 ATP6V1B2 NMD3 RPS14 TRAF2 EML4 MUC5B MCCC2 NUP62 ELAVL1 DDX10 ARHGDIB KDM5A VIM STRN TMED9 DHX30 PRMT1 PRKCSH PSMC6 DYNLL1 CSNK1A1 EIF3J SDHB INPP4B FARP2 TCAF1 MAPKAP1 PTRH2 MICALL2 STAM CIAPIN1 BTF3 TIMM44 EIF4B NCSTN TMOD2 RPS13 SNX6 MCMBP SFXN4 SPARC EIF4A1 PSMB2 GCNT7 GSTP1 PFKM IPO9 STXBP1 SEMA3B LSM3 GNE ETV3 MAP4 GAS2L3 HELZ YIF1B TCP1 HNRNPDL LONP1 RCC2 SH3BP4 NES RPS11 RPS25 BPNT1 TXLNA GART DTX3L HGH1 DNMBP LAMTOR5 BECN1 SRSF7 GLMN GATAD2A ABCD1 CIAO1 YTHDF1 DNM1L WIPF2 OSBPL9 UQCRC1 GCDH RRP1 RPL36 GNAI2 BTBD6 HK1 EMC7 MAP2K2 IMMT NCOA5 HSPA4L MKLN1 AATF CTSL TOMM22 AGO2 TJP1 RPL29 UBL7 ACOX3 COX4I1 C5 ANP32A FLII RFC5 NTMT1 ARL6IP5 CNOT2 MME PTPN14 NDUFA12 ACAT2 THBS2 TUBB2A RTN3 PSMD8 NRBF2 PTTG1IP MAGEC1 NASP DDOST SSRP1 P4HA2 MX2 YWHAQ HIKESHI DPYSL3 SRPK2 POLR2A TRMT10C SACM1L CIAO2B EIF6 SERPINB6 MPRIP DNAH12 ARFIP1 PI4KA CPT2 RRS1 SLIRP HSP90AB1 DNAJB6 TBL1XR1 MYO18A ZBTB7A MRPS34 EGLN1 MRPS35 PTGES3 TALDO1 ACO2 ANXA1 FAM91A1 FABP7 TUBGCP4 KRAS DNMT1 BTF3L4 PSMA4 SNRPD3 AARS1 EIF4E2 LARP1 UBA6 DDX39B LAGE3 KNOP1 EBNA1BP2 GDF15 DHX33 TUSC3 MRPL13 HAX1 LMNB2 PPM1F HSPA2 DLD PPME1 IDH2 DYNC1LI1 ESYT2 CHCHD1 MRPL19 TPM1 CD2BP2 PAWR FYN PDLIM4 MRPL45 CLPP VPS35 ATP5PB PPT1 CAPN1 MAP2K1 EXOSC4 POLDIP2 DNAJC8 PLAA MRPL11 RIN1 USP10 OGT RPS12 KRR1 CDK5 PML GNS TWF2 TST RPA2 PDIA3 PCBP2 SEC13 RPL8 IPO4 CNRIP1 RPS8 PRRC1 DEGS1 CACYBP GNAI1 DERL2 APOOL SEC11A CTSZ SPART DYRK1A EEF1G NHERF1 LZTS2 PLOD1 EXOC6 ELAC2 UBAP2L CHD1L FARSB PDE8A GDI2 TOMM20 HEXB CYB5B PLAUR CCNY GTF2E1 PPP1R14B RP2 PTK2 DDX55 COIL FTH1 ACSL4 SVIL MTDH P3H3 QSOX2 ANAPC4 RHOG TMCO1 CSRP2 CLTC AP3S1 GTF2F1 PNO1 ABCF3 MDH2 ARL3 CUL2 PCID2 EXOC3 PCBD1 AP1S2 DDX31 ARG2 PRKACA FBL GOLT1B ADAMTS4 APMAP RAB5A TPM3 RCC1 VARS1 ATP2A2 SMTN PMM2 CDK5RAP2 RBBP4 SNRPD2 DUSP3 TSFM PES1 MRTO4 RRP8 HSPH1 FEN1 STX3 PRDX2 SOX10 PPAT NCKIPSD KCTD10 SUCLG2 OSGEP CNP UBAC2 CORO2B SCRN1 IQGAP1 UCHL3 RHOA PFKFB3 BOP1 TLN1 STUB1 TAX1BP3 ERP29 DNAJC30 HMGCS1 NTPCR PPP1CC SDE2 HGS NAA10 ATG4B FMR1 PRAME RPS4X MAP2K4 GOLGB1 OPA1 NECAP2 ARPC3 VWA8 GAS1 SUCLA2 ADPRS DDX47 CNPY3 PBXIP1 HACL1 JPH1 NEGR1 CAP1 CCT4 SBDS SH3KBP1 BUB3 CCDC86 DNAJA2 MRPL2 TRAPPC3 DDX24 IGF2BP2 FAF1 IGFBP5 STX7 NOP16 COPS3 VPS29 NUCLEOLIN PCNA SMARCD1 SLC25A5 DKC1 POFUT1 CAD KIF5B ZC3H7A BID IPO7 NHERF2 NNT ANXA4 PPP1R12C AIP SEPHS1 RHOJ LAMP2 BZW2 AKT1S1 ALDOC COPS2 CDKAL1 TUBB TCEA1 SSR3 CDC5L IARS2 GTF3C5 ARHGEF40 RTF2 LYPLAL1 SOD1 ACOT7 MRPS31 RPL10A HACL2 TBCB ATG3 TTC1 MAVS SUMF2 CCDC137 CERS1 NUDT19 LZTS1 FIP1L1 NHP2 PPFIBP1 MSI2 WDR5 DARS2 NAXE CLPX PSIP1 PSMG3 NDUFB9 DDX52 RUNX3 PUF60 RAB7A MELTF C6orf120 GSTO1 WARS1 PPP2R5D ADI1 ATP6V0A1 RGS17 CTNNBL1 SEC31A RELA DNAJA1 ALDH1A3 ACADM MRPL43 COMMD10 NUDT21 ALYREF PPP1R9A RNF20 EML2 EIF4A2 NAPG PYM1 RIC8A PPP2R1B IKBIP PSPC1 AP2A2 ACBD3 NUP35 LIG3 PYCR2 NIFK SNX5 ACIN1 JUP ANXA11 TBXT EDF1 RRM1 SLC3A2 AKR1B1 RSPRY1 TNPO1 PFDN1 DSG2 MAP2K3 SFXN3 WBP11 ATP5PO SSR4 HADH PEG10 NDE1 PSMD6 MRPS27 COPG2 OGFR IRF2BP1 VAPB BLMH SND1 RCOR1 LIMA1 TSC22D4 DNAJB1 CNN2 GRPEL1 SRP68 TFRC PPP1R10 YWHAH ZNF207 MRPS23 HNRNPD PSME2 PRP4K PPIH AGFG1 THOP1 PITHD1 NQO1 EIF5 SEC24A RAB5C RER1 CYP51A1 ABHD12 DCUN1D3 ERC1 CORO1C PITPNA COL18A1 GPNMB RPS18 SSB RAN ASNS RAB27A AASDHPPT MTUS1 TRIOBP MCM7 HEXIM1 GSR INTS3 PTPN23 MRPS9 PIP4K2B CUL5 CHMP6 CCDC51 LGALS3BP GRHPR MPST CUTA DNM2 SNAPIN TMEM50A HNRNPU GPX8 ETFB MIF MTX1 TARS1 SLC2A1 NAP1L1 MARK3 GNAS CDC123 PGAM5 AHSA1 UCHL5 NAA15 PIK3C3 SLC25A3 MAP3K11 DSP WDR36 PHGDH NLRC4 CPSF6 UGP2 DHPS UFD1 HNRNPF EIF2S1 CAPN2 USP14 SDF2L1 PFKP MOXD1 CAPZA1 SRRM2 ERO1A HSD17B4 RIMOC1 SEL1L APP ASPH SERBP1 RAB34 RNF214 PDCD6 H1-10 COPS8 ECHS1 APOE PCBP1 PRDX5 ARHGDIA PSMD1 DEPDC1B RANBP1 CSNK1E SH3GLB1 TRIP10 PRRC2A IFI16 PSMB1 RAC1 EIF2AK2 GNA11 EIF3K PSMD13 PLPBP MFGE8 PGRMC1 PSMD5 BTBD3 CHTOP SLC25A19 UBE2M EXOSC9 CCT3 AGPS CDC73 PBK AKAP8L RPLP1 OCIAD1 HSPBP1 KANK2 WDR1 ATAD1 UBTF SPECC1 IARS1 IGHMBP2 XPO1 FAM120C CORO1B MTREX FXR1 RRM2 FAM120A YRDC HSPB1 TUBB2B PIP4K2C ALDOA VDAC1 FZR1 DNAJB11 PCCB GBE1 PPP4R2 PGM1 TTLL12 LYPLA1 PDLIM7 RPS6KA3 RPL14 PPP3CA LGALS3 MATR3 NOP58 NME4 RBX1 MRPS33 RICTOR RHOC HSPA5 FKBP3 HAT1 SF3B3 NUDCD2 RPS3A OXCT1 SNAP23 SNX9 UBA3 ACTR1A EIF2A DNAJB12 ENO3 PLOD2 PSME3 NCAPH RPL23A RPS16 PNPT1 SNRPA1 CUL1 ITPR3 PTDSS2 CTSD SSH1 SAMM50 RRAS2 PRKRA CSNK2A2 RANBP10 FXR2 NIT2 PTCD3 YTHDF2 WDR46 BUD23 PRKAR2B AMDHD2 METTL13 HNRNPH1 GNAQ ATXN2L ACTB ATP5MG GPRC5B FAM162A SLC35E1 PRPF8 CERT1 ADO ITPKB PARK7 MMGT1 RBM42 EMC2 SLC25A1 FLOT2 PHLDA2 PAPSS1 SLC16A1 RARS1 SUGP1 PRKAA1 EMC1 SCARB1 HPRT1 PSMB3 PDCD2 RUVBL2 EHD1 CCT5 MYG1 TRA2A RPL19 SLX9 PC UPF1 GPS1 OSBPL10 SRP54 ABHD14B USP6 CKAP5 MRPS7 HNRNPH3 ELP3 SEC22B USP39 TOLLIP ABI1 ATAD3A SORBS2 TTC4 GOLM1 ATP6V1C1 PSPH ARHGAP1 DDX54 PAK2 NAA50 RSL24D1 SUCLG1 P4HA1 GNPNAT1 HTATSF1 RPL5 SF3A3 MRPS25 RDH11 SSBP1 DNAJA3 DCPS RFTN1 TKT ATP1B3 ITPA TUBA1C SKIC8 TWF1 PACSIN3 DDX21 SCP2 TFB2M DAB2 MSN ZC3HAV1 MAPRE1 LSM12 YWHAZ DAP3 RALB TMT1A ATG14 GEMIN7 GRIPAP1 KPNB1 HADHA TIGAR CPT1A PCCA ADD3 RPSA ASAH1 CCDC102A NDUFS1 CSDE1 COA3 TUBB4B NDUFA13 SFXN1 CBX8 FASN SUZ12 NSUN2 OTUD6B EPRS1 PNN UFL1 UQCRC2 NUP107 GMPS BCLAF1 CALD1 ITPRID2 EXOSC7 AP1S1 SIPA1L1 RRAS GLOD4 UBA1 POLR2H CBFB AIMP1 WASL PLEKHA5 GSN ACO1 PIP5K1A FTSJ3 RAP2B HSPD1 PRKCA EZR STK4 ZNF326 GMPPB NIBAN2 RCN2 PGRMC2 TAGLN2 ATP1B1 PPP1R9B HIF1AN CDC42EP1 SGPL1 EHD4 TPR BNIP3L BLVRA TMOD1 LZTR1 EIF4H LRRC47 TPP1 DDX17 SPTBN1 EPB41L3 NRAS SNRPE SARNP DNAJC16 AFAP1 DCT SELENBP1 TAX1BP1 TOMM70 VAMP2 RPS24 EBP ARFGAP1 LAMTOR4 LARS1 STX12 RPN2 NAPRT TRIM56 UFC1 LASP1 HIP1 CAST ACAT1 RPL15 H4C1 EXOC4 HNRNPH2 NUDT5 VASP RPUSD3 ACTN4 DDB1 ANP32E TRIM26 COMMD8 LMO7 TUBGCP6 HBS1L TCOF1 TFB1M FKBP4 GGH RPL13 APRT VPS52 RAB43 LARP4B PCYT2 WDR91 PARP1 FAR1 CD44 PICALM KDSR SLC25A22 RABGGTB PDCD10 RPS2 RDX ISOC1 ADSL RPL32 UNC45A SNU13 PKP4 MYO1C BANF1 CAV1 UBA2 CENPV PABPC4 RPL10 TPM4 RABIF AHCY SCD HYCC1 PSMA6 HNRNPK ULBP3 LACTB RBCK1 RPS17 CHLSN CARM1 ATAD3B THRAP3 MYBBP1A MTCH2 RPL22 RO60 GCN1 AP2A1 RBM8A SPATS2 RPL11 WRNIP1 RPS19 HNRNPR IDH3A RPS20 GPRC5A PEPD SLC4A1AP COL4A2 CPNE3 NEDD4L GLIPR2 EXOSC10 RNF40 XRCC1 TNS3 RPS26 SRC CAPRIN1 CAPZA2 AFG2B PSMC2 RNASEH2A DNAJB4 CPSF3 HNRNPA0 TJP2 DTD1 PSMC4 PSMA2 XRN2 WDR74 TFAM PLEC STT3B GRN PGM3 ANP32B SRRT MAPK1 CAP2 KIRREL1 SMS ARFGAP3 PLS3 MCM3 YWHAG DPM1 POTEE EIF4G2 AGAP3 CDC16 RPL35A PFN1 CHMP2A CD59 TUFM COPE KRT18 ART3 GNG12 SUN2 SMU1 CALR WTAP AK2 GRB2 CRNKL1 ENO1 HTRA2 FLNA LANCL1 ELMO2 ATXN10 SNW1 NAMPT MLH1 FDPS ERLIN1 MBOAT7 RAB18 EXOC7 TECR GPHN SUMO1 ISYNA1 FAM8A1 NACA SEC23A TXNRD1 DIS3L2 SH3BGRL3 MYH14 PEBP1 YAP1 MRE11 EEFSEC TSR1 AIFM1 HK2 TMEM33 RPL3 ZCCHC8 ACADVL NPM3 FBXO11 BAX NDUFB5 MICAL3 CCT7 PRDX6 CHCHD3 PRR14L UBQLN4 TMX2 CYTH1 PHB2 AGTRAP COQ9 EIF2B4 CCNB1 PDLIM5 RNPEP GET4 PDLIM1 MYL9 RAE1 MRPS26 PALM KYNU DBI MYEF2 PSMA3 SUGT1 ATP5F1C MYADM CS ADAR CSPG4 MMUT SRSF3 CD58 GNL3 LAMB1 EIF3E NOB1 SRP72 SPG21 SFXN2 SLC1A4 RPS23 MMP14 ARPC1B FH MRPL17 NT5E CKAP4 DPP3 GNB4 COTL1 EIF3L PRPF3 RAB5B SYPL1 TUBB3 ABR MSTO1 FRMD4A REPIN1 SOD2 LIMCH1 PAFAH1B1 PRXL2A NCBP1 SEC16A CSTB LPP PTPMT1 NARS1 DAXX C1orf21 PAK4 FRG1 MPLKIP UMPS ZNF598 RPS7 PRKAR2A IMPDH2 RAP1GDS1 ACAA1 APOO TRIM28 PSMB7 PLEKHA4 EEF2 CAPNS1 EIF3H GNB2 GFUS LUC7L2 SHOC2 DNAAF5 BRIX1 NOP2 IVD ACOT13 TRIP6 ANAPC10 CTNNB1 SNTB1 VCP KHSRP PITPNB TOP1 IRF2BP2 CHMP1A VPS50 EIF4A3 ACAD9 XPNPEP1 BROX YY1 ZNHIT2 LRPAP1 TXNL1 SHMT2 DDX56 OGDH COPB1 LARP4 SRSF1 CROCC GIPC1 RBBP7 SCFD1 FLOT1 SDHA CNTN1 DYNC1H1 TMEM109 UCK2 MESD DIABLO PON2 NIPSNAP2 ST3GAL4 HSP90B1 MTPAP NUMA1 HSD17B11 ACTG1 RABAC1 AP1B1 SCCPDH PTBP1 PDCD6IP EML3 MSH2 CLNS1A EIF3G LGALS8 TPD52L2 ARL6IP6 STX4 CORO2A COASY STIP1 MRPL28 SHC1 RPLP2 AOX1 TGM2 PSMD14 CSTF3 LDHA GNPDA1 CHORDC1 GALNT2 DR1 CAND1 ERLIN2 WASHC5 PPP1R18 ELOA YWHAB BCCIP ITPRIP PPP5C COL4A1 NDUFB10 FUBP3 TRIR XPOT C1QBP DCTN2 STAU1 DERA SEC23B UNC80 LTA4H GIT1 RUVBL1 SH3GL1 NRBP1 ABCE1 NSFL1C MOV10 SRP14 MTA2 TMEM43 RAB14 PSMF1 SCAMP2 ZC3HAV1L SLK NAP1L4 EMC8 IPO5 MIPEP XPO7 SWAP70 TMEM165 HINT2 CALU KPNA2 LSAMP NUP85 CDC42EP4 NPLOC4 OSBPL3 ACADS RAB6A TRMT61A DDRGK1 PAFAH1B2 RANBP9 GANAB RETREG3 IST1 CSNK1G3 GAPVD1 TRIM25 RPL23 ZNF622 UBE2I CCDC134 LUZP1 HDGF CCT8 UVRAG MCAT RFC2 RECQL ATP6V1H PXN HNRNPUL1 BAG3 RAF1 RPL6 PSMA5 HTRA1 MRPS14 MTHFD1 SRSF9 POLA2 LBR ZNF281 EIF3D NPEPPS PTPN1 TDRD3 PRPF4 ITGA6 MPHOSPH9 KIR2DS5 PPIA MCCC1 SMAD2 RHOT2 SFPQ STX10 TIMM50 ATP5F1B UBE2S DUT ATG5 PLK1 SESTD1 VAT1 TOE1 POP1 ABCF1 PIGS JMJD6 PHAX PAICS PMPCB LYN HNRNPLL MOGS IGF2BP3 PRDX4 RAB8B UBXN1 LUC7L3 PRNP LYPLA2 ISG20L2 PSME1 FUBP1 SNX3 SMAD5 RAB35 DIS3 CDK2 RPS3 SPNS1 DDX42 ADSS2 RBM34 DLST ATP1A1 NNMT CCDC93 RPL24 DECR1 MAGED2 DPYSL2 RSU1 PABPC1 RPL12 SKP1 DCAF7 ACSL3 PTPRG L3HYPDH SPTAN1 DDX20 AACS PAIP1 DIMT1 INO80E CTDSP1 MEPCE ANXA6 CLINT1 RBM25 BIN1 OVCA2 PPA1 DNAJC13 MLF2 CARHSP1 AMPD2 ERP44 CLIC4 HP1BP3 IFI35 PDCL3 SHTN1 EIF3F SLC1A5 PPP1CA UBQLN1 CEP170 PGD MOCOS TOR1AIP2 MRPL4 PPP6C HIBADH RPS15A NUP50 UBE2O SLC25A11 SNX1 RIPK1 AUP1 IGSF8 ATP6V0C YWHAE MYO1D MLEC PPP2R2A ALDH9A1 GLS IDI1 CAVIN1 DDAH1 LAMTOR2 CTNND1 RPL34 ETF1 GDAP1 TMPO RPN1 ETHE1 U2AF2 GSTK1 RIOX1 HIGD1A ARFGAP2 ATG9A APEX1 PYGB STAMBP SRPRB SLC26A2 MVB12A TOM1 KARS1 GTF2I PRMT5 PLEKHG3 OAT EWSR1 RBMS2 HINT1 TRPV2 PACSIN2 STRN3 MMS19 VTA1 PTPN11 SNTB2 MTCH1 GPATCH8 PROCR KCTD12 TERF2 RPRD1B UBA5 DLAT HACD3 DYNC1I2 PRKCD SCARB2 CALCOCO2 MASTL ARPC2 CSK CDH2 NIPSNAP1 PRKDC FKBP10 GATAD2B DDX5 TOR1AIP1 MRPS22 ATP5F1A EFR3A SHKBP1 CLTA SARS2 CAPZB CRK ATP6V0D1 PURB PRAF2 TMEM201 DHX15 TBCE TMX1 RPL4 EXOC8 RBM12 VPS51 RALA RPL22L1 ME1 ACSL1 GCLM TRIP13 REXO2 SYNCRIP PPM1G MRPL3 YKT6 GATD3 CAT DHX9 GALK1 SF3B4 CCDC22 PIP4K2A DHTKD1 PDS5A SPR KLC2 PHB1 PDHA1 HNRNPA3 CTSC ALDH18A1 CMAS SUN1 AAR2 POLD2 MRPS18B ERH PDE12 POLE3 DDI2 MYO1E WDR81 SPCS1 AP2M1 ANKFY1 NUP88 GULP1 CDV3 TSLIG3A GIGYF2 ACSF3 KIF23 NCOA4 THEM6 CTPS1 COX5B SEMA7A MYL6 RPA3 QTRT1 CFL2 NCLN DDX27 ARHGEF2 LMCD1 RPS5 RCN1 ABLIM1 PYCR1 GPD2 RBM39 QDPR MAGED1 ARPC5 DRG1 HERPUD1 KIFBP MYH9 SIPA1L3 COMMD5 GFM1 TARS2 RBM10 VPS26A RNPS1 FAHD2A ZNF213 HCFC1 CPSF7 ZDHHC5 H3-7 RPL37A RB1CC1 FKBP2 SCAMP1 POLR1C COX5A SMPDL3B TCIRG1 CRKL LDHB ESD PPIB CFL1 ACLY NOP56 PRKAR1A BABAM1 ANAPC15 ANXA5 PPIL4 RPL21 RPS6KB1 CNDP2 FAM168A EIF4G1 EIF3B CRTAP PAFAH1B3 TPI1 RPL30 POLDIP3 DDX3X RPL7A METAP2 ATIC ATP6V1D AFG2A MCM5 PIH1D1 KCMF1 VPS37B CYC1 USP5 SNCA WDR6 MAT2A CYCS MTHFD1L CRIP2 CSRP1 CDKN2A GLYR1 SART3 MDH1 ILF3 PPP2R1A PDIA6 SRSF6 DSTN ARPC5L MYDGF ALDH1B1 TSSC4 PSMB5 NSF UGDH LRRFIP2 TRIM32 EIF2B5 PYCR3 ALDH4A1 RPS15 MRPL24 FSCN1 GRSF1 RAD23B PCM1 VAPA USO1 BRAT1 MPG ACOT8 BAG5 EGFL7 PKM PPP6R1 SF3B5 GET3 SRPRA CSE1L ALDH16A1 PMPCA ALDH7A1 GFPT1 AKAP8 CBR1 GDI1 RNF13 BZW1 GOSR2 FKBP8 PSMC1 STRAP EPS8 NCBP3 PPIG EIF2S2 MAGOHB SCYL1 CPOX NAGLU PAPSS2 MTAP PFN2 ARIH2 MCAM ZYX GTF2F2 KATNAL2 RMDN3 HSPA4 NUBP2 LAMP1 SRM HNRNPM MCM2 WDR26 NONO LEMD2 HNRNPAB COLGALT1 PSMC5 HSF1 SNRNP200 PDHB FRS2 POTEF DIDO1 TUBGCP2 DNAJC7 PSMD12 NELFA PMFBP1 PSMD7 CCT6B SNRPA UQCRQ DDX46 XRCC5 TMX3 TAF1C CDC37 GNAI3 RTCB ATP5ME COPS7A VPS16 ENAH NHLRC2 CCDC47 PDE3A RPL35 S100A10 PSAT1 PDIA4 CWC27 EFTUD2 HJURP PCMT1 ERO1B TMUB1 SERPINB9 RNH1 G6PD HDHD5 STAT3 LMNB1 SEC24C MAP7D1 PABPN1 COPB2 YBX1 EIF3I PDXDC1 F8A1 PRDX1 RPS21 DAPK3 RAB1A MARK1 YME1L1 AP2B1 COPZ1 SERPINB1 HMOX2 TNRC6B MRPS2 FAF2 NDUFV2 TIPRL APEH RAB8A DHX36 TSN CTNNA1 FLNB MPHOSPH10 GSS ACTN1 ALDH6A1 PAG1 CYP27A1 FTL NT5DC1 TBC1D15 NEXN ABCF2 CNPY2 TUBB4A GAA TIMMDC1 B3GALT6 TPT1 CNN3 CHMP4B RGS19 EEF1D NSDHL PLA2G4A GYS1 PSMA1 ADH5 ALG5 RALY COG3 APPL1 ERAP2 QKI ACP1 VAC14 DBNL MCM4 TUBB6 YARS1 LSM14B RPL38 BAG2 VDAC3 TOR1A TUBB1 ATP5PD IPO8 UBTD1 PLD1 FUS HLA-A C8orf33 MINPP1 NDUFS3 MRPL15 PSMC3 FIS1 MCM6 ITPK1 HLTF DTYMK DOCK6 CDH13 CBR3 TAF15 DBN1 SF3A1 ARRB1 APOBEC3F ALKBH5 BSG RIDA SORT1 HADHB ABCD3 VCL GOT2 NDUFB4 TPD52 HERC5 ZCCHC3 ILK G3BP2 AP3B1 PGK1 HNRNPL CANX HOOK3 PELP1 HSD17B10 CMPK1 BYSL ITGAV MAEA ILF2 ANPEP SET GAPDH ELOC DNASE1L1 NMT1 AHNAK LAP3 HSPA8 HEBP1 SNRPD1 ADPGK MRPL14 DHX16 IGFBP7 EXOSC3 TOM1L2 PPIF CSTF2 RPL7 GNB1 YTHDF3 IGBP1 DDX1 OTUB1 OSBPL11 ACTR2 TSLIG3B RPL27 MLIP CDC23 RBM4 BCAP31 PA2G4 HDAC1 MRPS16 RFC3 POLR1B SYNPO HAUS6 NUCB1 EXOC5 STAU2 PRPF6 SRSF2 PRDX3 PSMD2 POLR2E KHDRBS1 KIF2A RANBP3 PGM2 MICA TOMM34 SRSF5 DARS1 EIF2D TRA2B FAM3C HNRNPA2B1 PYGL CNOT9 MRPL49 KLC1 OSBPL8 DDX39A RBMS1 TUBB8 SDF2 DSG1 TRABD GTPBP4 TRAP1 GOSR1 PGLS TBK1 CD2AP RPS9 RRP1B ATP6V1A RPAP3 SCAMP3 MTCL2 DCAF13 ACAA2 PFDN2 PIK3R4 PSMD3 DNAJC9 PSMD4 STOML2 DCTPP1 PUS7 FARP1 RNF31 PLS1 MYH10 LSM14A ACTR3 ITGB1 PGP RUBCN ZNF800 LAMTOR1 CERS2 CD109 NKRF IMP3 PSMG1 DERL1 LRRC59 MYL6B FOXK1 DDX41 TRIM65 CHP1 ENOPH1 MAD1L1 RFC4 RAI14 SACK1H P4HB NUDC M6PR BDH1 TXNDC5 CTSB IDH3B MAPK14 ITGA3 RTN4 SYNM SLC7A5 KPNA6 SERPINH1 GNL1 P3H1 PNP KLHL7 RPS6 KCTD3 SF3B6 CDC42 EEF1B2 CAVIN3 RANGAP1 FBXL18 DENR CPNE1 STX6 SLC25A13 DMAC2 ANAPC5 TTC7B LAMTOR3 IMPDH1 ESYT1 GLA PI4K2A BST1 GRWD1 ACADSB CYB5R3 ITGB3 ARHGEF1 MAPK1IP1L VMA12 CCT2 CCNT1 SDCBP KEAP1 CDKN2AIP UTP14A VDAC2 ISY1 SHCBP1 H1-5 NTM KYAT3 RPL9 VPS33B CTTN ATP5MK LSM4 RRBP1 GOT1 RSL1D1 LMAN1 API5 ANKRD40 PFDN5 G3BP1 ZC3HC1 MOB1A TRIM21 RPL28 SHARPIN NAGK SGTA PURA EPN1 SEC63 TAP1 ARHGAP18 DYNC1LI2 NPM1 AARS2 SSR1 XRCC6 GSDMD RPS28 VPS18 PFKL ABHD11 RPL31 LMNA PLIN3 TES PIGT TBCA POLR2I ANAPC7 TMOD3 OSTC ZW10 NAV1 MAPRE2 GNA13 SQSTM1 RPA1 MYO1B EMD RPL27A KRT2 SP1 FAM114A1 AKR1A1 EXOSC6 SPATS2L SNRNP70 IDH1 RNF41 CBX3 NAT10 IMPA1 TRMT112 GPATCH4 PRPF31 ATP6V1E1 ARHGEF7 PARP4 ECH1 PIR HMGB1 SRPK1 ANXA7 MT-CO2 MAGOH SPAG1 RBM14 LYAR TXN RAB13 CCT6A RAB2A AIMP2 RPL18A RACK1 RTRAF PDCD5 TACO1 ADRM1 YBX3 ACTBL2 PLOD3 MARK2 ECHDC1 PNPO NIT1 RACGAP1 STIM1 SAE1 PPP1R12A MIOS CD55 ADD1 LMAN2 YES1 TMED4 ZC3H15 SH3BP1 PEX14 ZPR1 PREP
